Paper: PMC8722277
Source: Rummagene, which extracts columns of genes from supplementary tables. Genes are given as human symbols even where the study used another organism, and not in the table's order.

Column: 12882_2021_2628_MOESM2_ESM.xlsx-Table_S4-Unnamed_3
Caption: diagram of recruitment process for CAKUT is shown in Fig. 1. A total of 1**2**  Additional file 2
Genes (18): FREM2 BMP4 EYA1 PAX2 ROBO2 UPK3A WT1 SALL1 SIX5 FRAS1 RET MUC1 DSTYK TNXB CHD1L UMOD HNF1B BMP7

Column: 12882_2021_2628_MOESM2_ESM.xlsx-Table_S5-Unnamed_2
Caption: diagram of recruitment process for CAKUT is shown in Fig. 1. A total of 1**2**  Additional file 2
Genes (5): TNXB CHD1L FRAS1 FREM2 SIX5

Column: 12882_2021_2628_MOESM1_ESM.docx-0-Gene_symbol
Caption: such as OMIM (Online Mendelian Inheritance in Man) database (http://omim.org/) and PUBMED (http://www.ncbi.nlm.nih.gov/pubmed/) (Dec 20**1**)  Additional file 1
Genes (31): RET PAX2 FRAS1 CHD1L BMP4 GDNF AGTR1 SOX17 SIX2 AGT FGF20 GATA3 FOXC1 SIX5 UPK3A SALL1 SIX1 ROBO2 BMP7 EYA1 ACE TNXB DSTYK FREM2 WNT4 REN WT1 TRAP1 MUC1 HNF1B UMOD
